Source: Rummagene, which extracts columns of genes from supplementary tables. Genes are given as human symbols even where the study used another organism, and not in the table's order.

Genes (9): MT-ATP6, MT-ATP8, MT-CO1, MT-CO2, MT-ND1, MT-ND2, MT-ND4, MT-ND5, MT-ND6
Column: TMDN_4_1633963.nxml--Locus
Caption: Using MITOMAP, MitoTool and HmtDB, we found 27 variants which were associated with diseases (**Table 1**)  Disease-related sites in these mtDNA sequencesD-loop12SrRNA16SrRNAND1tRNA-IleND2COICOIIATPase8ATPase6tRNA-ArgND4ND5ND6CytbtRNA-Thr

Paper: PMC7707843
